Source: Rummagene, which extracts columns of genes from supplementary tables. Genes are given as human symbols even where the study used another organism, and not in the table's order.

Genes (38): ADM, ARAP3, CCL2, CCL7, CCN1, CEACAM7, CXCL1, DYSF, EMP1, FAM20A, GASK1B, HAMP, HS3ST1, HTRA1, IER3, IL1R2, IRAG1, MATK, MERTK, MMP7, MUC1, MUC21, PLA2G7, PRSS8, RGL1, S100A12, S1PR3, SFN, SFTPB, SH3RF1, SOD3, SPP1, STAB1, STEAP4, TM4SF1, TM4SF19, TPST1, TUBB3
Column: ijmsv19p1417.nxml--Gene_Symbol
Caption: 0.7 were defined as important prognostic genes in the turquoise and brown modules (Table **2**)  38 genes associated with prognosis in the turquoise and brown modulesADMCCL2HTRA1S100A12HAMPPLA2G7IER3FAM20ARGL1CCL7DYSFFAM198BMERTKCXCL1IL1R2TPST1STEAP4MRVI1STAB1SPP1ARAP3HS3ST1MATKMMP7TM4SF19SH3RF1CYR61MUC21SFTPBTM4SF1CEACAM7SOD3MUC1SFNTUBB3EMP1PRSS8S1PR3

Paper: PMC9413564
